Paper: PMC12241341
Gene lists read by software from the paper's tables and supplementary files (Rummagene). Names were converted to human gene symbols, whatever the organism studied; row order is not kept.

Column: 41467_2025_61401_MOESM1_ESM.pdf-55-Human
Genes (7): ACTA2, CYP11B2, NR3C2, GAPDH, TGFB1, COL1A1, CCN2
